Paper: PMC8061697
Source: Rummagene, which extracts columns of genes from supplementary tables. Genes are given as human symbols even where the study used another organism, and not in the table's order.

Column: rsob.200251.pdf-5-H_sapiens; rsob.200251.nxml-Table_1-H_sapiens
Caption: Rpn subunits to name the N. lugens homologues as NlRpn1-4, NlRpn6-8, NlRpn11-14 and NlADRM1 (**table 1**)  The nomenclature of the RPN genes in the different organisms. — indicates no orthologous genesRpn1Rpn2Rpn3Rpn4Rpn5Rpn6Rpn7Rpn8Rpn9Rpn10Rpn11Rpn12Rpn13Rpn14—
Genes (16): ADRM1 PSMD1 PSMD10 PSMD11 PSMD12 PSMD13 PSMD14 PSMD2 PSMD3 PSMD4 PSMD5 PSMD6 PSMD7 PSMD8 PSMD9 SEM1

Column: rsob.200251.pdf-5-many_insects; rsob.200251.nxml-Table_1-many_insects
Genes (10): PAAF1 PSMD1 PSMD11 PSMD12 PSMD13 PSMD4 PSMD6 PSMD7 PSMD8 PSMD9
